Paper: PMC7788245
Gene lists read by software from the paper's tables and supplementary files (Rummagene). Names were converted to human gene symbols, whatever the organism studied; row order is not kept.

Column: main.nxml--Genes
Caption: PKLR expression and these lipogenic genes in our Mexican cohort, thus corroborating our results (**Table 2**)  Correlations of Human Liver PKLR Expression With Target Genes Shown in Figure 8RFASNSCDELOVL6PNPLA3PCSK9
Genes (5): FASN, PCSK9, ELOVL6, PNPLA3, SCD
